Paper: PMC6079541
Source: Rummagene, which extracts columns of genes from supplementary tables. Genes are given as human symbols even where the study used another organism, and not in the table's order.

Column: EMMM-10-e8304-s003.xls-Sig_Up-SYMBOL
Caption: Dataset EV1  Click here for additional data file
Genes (101): ADAM8, ADIRF, AGO2, AKR1C4, ANKRD46, APOL3, ATP6V0A1, ATP6V1A, BCL2L1, BPNT2, C1QTNF6, C2CD4B, CAVIN2, CBX6, CDC25B, CDH1, CDKN1A, CEMIP2, CHRNB1, COMT, CPA4, CPEB3, CREBL2, CROT, CSF2, CXADR, CYFIP2, DCP2, DDAH1, DENND11, DENND1B, DUSP1, DUSP5, EDN1, EIF4EBP2, ENC1, EZR, FTL, GALNT5, GASK1B, GJB4, GXYLT1, H1-2, H4C12, H4C8, HS3ST1, HYAL1, IDS, IGFL1, IREB2, KBTBD8, KCNB2, KCNG1, KCNJ15, KRT7, KRT75, KRT81, KRTAP2-1, LMO7, MAP2, MGLL, NCOA7, NEDD4, P2RY6, PCDH7, PDGFB, PGM2L1, PKIB, PLAC8, PLAT, PLK2, PLOD2, PSG4, RNF144B, RP2, SDCBP2, SEC14L1, SEC24A, SERPINB7, SGK1, SH3KBP1, SLC2A9, SLC46A3, SLC49A3, SPINK6, TENT5A, THBD, TJP2, TMED5, TMEM40, TNFRSF14, TRNP1, TXNRD1, UCHL1, UGCG, UGT1A6, VWA1, WWC1, YOD1, ZNF721, ZSCAN31

Column: EMMM-10-e8304-s003.xls-Sig_Down-SYMBOL
Caption: Dataset EV1  Click here for additional data file
Genes (64): ACKR3, ARL9, BAIAP2L2, BIK, CABLES2, CFAP141, CIAO2A, CLMP, CMTM3, COL5A2, CTNNA1, DLL3, DNASE2, DRC11, DYNLT2B, ELF4, ELOB, FAM107B, FEN1, FST, GGA3, GMPPB, HACD3, HMGB2, INTS9, LAMTOR2, LIAT1, MACROH2A2, MAP3K20, MMACHC, MT1F, MYADM, NCR3LG1, NET1, NPHP1, PHYH, PIP4K2A, PLEKHG4, PLLP, PPIL1, PSMC3IP, PTPRD, RAB1B, RAD51D, REC8, SERPINH1, SLBP, SLC24A1, SOCS2, SPHK1, SPOCD1, SRPX, SUPT16H, TATDN2, TCTN1, TEAD2, THBS2, TIMP3, TMEM158, TPST1, VSNL1, ZNF232, ZNF395, ZNF589
